Gene lists read by software from the paper's tables and supplementary files (Rummagene). Names were converted to human gene symbols, whatever the organism studied; row order is not kept.

Genes (10): CCL5, CXCL10, CXCL9, HR, IL10, IL17A, IL22, IL22RA2, IL6, MRC1
Column: biomedicines-09-00891.nxml--Unnamed_0
Caption: (4.02 (1.17–13.8)), and sCD163 (3.47 (1.15–10.5)) were significant risk factors associated with DILI development (**Table 3**)  Univariable and multivariable analyses of categorical cytokine risk factors for predicting DILI development in TB patientsHRIL-10IL-17AIL-22IL-22BPIL-23IL-6IP-10MIGMIP-1bPDGF-BBRANTESIL-12p70CD206sCD163

Paper: PMC8389605
